Paper: PMC9332573
Gene lists read by software from the paper's tables and supplementary files (Rummagene). Names were converted to human gene symbols, whatever the organism studied; row order is not kept.

Column: polymers-14-03013.nxml--Peptides
Caption: Sum PEP scores. Among them, 15 proteins were detected repeatedly in three identification experiments (**Table 1**)  Proteins identified by the pull-down assay combined with LC-MS/MS analysisGene NameZDHHC3SYNJ2BPPRDX5PNNSTX12ABCF1TMX3JAGN1MTAPCSTBMPIPSAT1ATP1B3APMAPLAMTOR1ALDH2
Genes (16): ABCF1 ALDH2 APMAP ATP1B3 CSTB JAGN1 LAMTOR1 MPI MTAP PNN PRDX5 PSAT1 STX12 SYNJ2BP TMX3 ZDHHC3
